Paper: PMC12686848
Source: Rummagene, which extracts columns of genes from supplementary tables. Genes are given as human symbols even where the study used another organism, and not in the table's order.

Column: APM-133-0.nxml-TABLE_2-Antigen
Genes (5): MUC6 MUC1 SMAD4 MUC5AC MUC2
